Source: Rummagene, which extracts columns of genes from supplementary tables. Genes are given as human symbols even where the study used another organism, and not in the table's order.

Genes (6): BAG6 C6orf47 CLIC1 GPANK1 MSH5 PRB3
Column: 22-1786-Techapp-s1.pdf-5-Genotype
Caption: [15]. The sequences were deposited in the GISAID EpiFlu database (https://www.gisaid.org; accession nos. EPI2210281–1516) (**Appendix**)  AppendixSupplemental information for study of the evolution of avian influenza virus (H3) with spillover into humans, China

Paper: PMC10202863
